Gene lists read by software from the paper's tables and supplementary files (Rummagene). Names were converted to human gene symbols, whatever the organism studied; row order is not kept.

Genes (251): RASSF1 MRTFB EPAS1 SIRT1 ERFE IL1B NEUROG2 PHF21A GLI1 DTNBP1 CTSS FOXM1 CCL11 RASGRF1 PLAT CYP1B1 SGK1 MED1 IL33 OSM GATA6 SLC16A2 PTF1A TRAF3IP2 CD47 TLR9 TWIST1 PRKAA2 EPCAM S100A6 NSUN6 TBX2 TEAD1 CXCL12 SAMSN1 IFNB1 HRAS F2 PLAG1 MECP2 TFRC PTGER2 CCR6 MLXIPL CSF2 RAPGEF3 GRIN3A AR MYBL2 MYOD1 DUSP5 ASCL1 CDC73 NELFB C9 CCN2 MAPK8 EIF4EBP1 SMAD4 GPER1 ERBB2 ELK1 CCN1 KDM3A GDF2 MAT1A MAP2K3 TGFB2 FBN1 TEAD3 LAMA5 LIN9 AKT1 BCKDK FGF2 C3AR1 ADM ELAVL1 ZMPSTE24 FLT3LG SMOC2 CCL2 CREBBP ANGPT2 E2F3 IL12A SRF CDKN1A NANOG UPF2 EGF SQSTM1 TET3 POU5F1 HOXA10 MAP3K8 NPR1 OCLN SP110 NOTCH1 NOX4 TLR4 CD2 CR1L SMAD3 COMMD3-BMI1 AHI1 IL22 MYC HDAC5 CCNE1 ATF3 AREG PPP2CA IRF1 CCL5 IL17A NEUROD2 HBEGF BHLHE40 DOCK8 TSHZ3 AURKA IL6 RARG CSF3 ZNF217 IL18 KRT17 TGFBR1 ROCK2 NAE1 EIF4EBP2 MRTFA CDK9 ZNF281 EIF2AK4 HAND2 EDN1 TERT NKX2-3 CHUK PRKD1 CD14 SOX2 TGFB1 NREP TLR3 ST14 IL27 PDLIM2 PARP2 CREB1 ZC3H12C SENP1 STAU1 SRSF2 FZD8 MET DSCAM FAAH SPDEF PAK2 MICU1 CXCL3 ADAM12 SHANK3 LGI1 ZEB1 EP400 NEUROG1 TNF BRD4 IRF8 MTPN F3 AURKB DMD TEAD2 MYD88 SAV1 CCR5 MAPKAPK2 PPP2R5C EIF3E IL32 NFATC2 ADA KDM1A HNF1B MAPK1 IL1A TAL1 IKZF1 TGFA MKNK1 ERG IL7 IFNA4 PKD1 STAT3 JUNB ITGA1 SYVN1 MITF PRKCA DACH1 OGT MAP2K6 BMP6 NFASC IL4 CARM1 NLRP3 IL17F ROR1 HSPB1 PPARGC1A IL12B TARDBP IRF5 EBI3 SASH1 FFAR3 NEUROD1 F2R PGR RABL6 CCR2 LLGL2 PDGFB ITK LCN2 PARP1 AIP ADORA2A DSCAML1 HLX AGPAT2 SPP1 CBX4 CSF1R BDNF CHEK1 PRLR TLR2 NRG1 MYCN CTCF CCND1 CTSG
Column: supp_gad.348220.120_Supplemental_Table_2.xlsx-Upstream_Regulators-Upstream_Regulators
Caption: Supplemental Material

Genes (93): NCEH1 NRGN BACE2 PLCD3 NEXN ANGPT2 C17orf67 TINAGL1 GDF15 MMRN1 LTBP1 FGF2 C17orf58 HRCT1 CDC42EP5 WTIP PDE3A MXRA7 CTNNAL1 PPP1R13L OR6B2 STON1 NPAS1 SLC24A1 LAMP3 SERPINE1 NUDT4 MAFF EHD2 VEPH1 PLAT SH2D1B TGFB2 TMPRSS3 MELTF ANKRD33 SLC52A3 MSRB3 KIF26B CYB5B ANKRD1 SELP MYOZ2 PRKAR2B FSTL3 NXNL2 CRLF2 OSGIN2 TNFSF15 SCARF2 TNFRSF12A MAFA FHL2 BMP6 ANKRD2 MYLK3 HOXA1 SMPDL3B WT1 SRPX2 LATS2 FOXF1 FBLN7 TNFRSF21 ABCA4 FOXC2 MYL2 KCNV1 COL8A1 FMOD CACNG6 CCN1 UPK1B CDH13 MMP19 KCNN2 MICB ERAP2 EDN1 HTR2B PDLIM4 BMP4 SLC6A4 SSC4D ITGA3 ANXA3 EFEMP1 TRIM58 C1QTNF2 CUBN GDF3 C12orf75 SEMA3D
Column: supp_gad.348220.120_Supplemental_Table_2.xlsx-Defining_Gene_Sets-EHE_Specific
Caption: Supplemental Material

Genes (117): RUMY3 GCOM1 DAND5 TEX52 LHFPL5 SLFNL1 KLHL14 TICRR DPEP3 TSPEAR PRAME LRRC55 HBQ1 BUB1B MEX3A IGF2BP1 SLC17A9 QRFPR TROAP MAGEA6 RUMY1 ZYG11A CDCA7 ARHGAP11B EXO1 SAGE1 ZSCAN10 ADRA1D ALPG CPNE7 HPDL MAGEB2 POLR3G CDC20 PTH2R DEPDC1 E2F8 RPS10 RPL22L1 CHRNA1 MAGEA12 SALL4 MUC2 MYC ISLR2 SAPCD2 GTSE1 AGAP5 NDNF GTSF1 H2AB1 ZNF280A GIMAP5 RHAG MEIOB OBP2A TMPRSS6 MSH5 PIK3R6 PNMA5 FANCD2 AURKB DCAF4 LTB SPC24 ADGRG3 MAGEA3 ESPL1 FAM9C FBXW10B CLRN3 LIN28B MYO7B RPL3L GREB1 GAL NPW BIRC5 ZP3 AUNIP MCM10 ATP6V0D2 PPIAL4C PRSS21 XRCC2 ASPM CR2 LHX4 MAGEB1 KIF18B HASPIN RAB17 CTCFL STEAP1B ZNF695 CCL24 PVRIG C6orf141 CT45A10 DNAH2 PIF1 REN CTLA4 MKI67 TNFRSF8 DPEP1 PIMREG KIF14 DDN CDCA5 FLT4 SLC5A10 ANO9 CCNB1 MAD2L1 PLK1 HOXD13
Column: supp_gad.348220.120_Supplemental_Table_2.xlsx-Defining_Gene_Sets-AS_Specific
Caption: Supplemental Material

Genes (1134): CLEC18A KCNJ6 CAPS2 VGF ERFL CALY DEFB124 C16orf86 TMEM179 CLDN9 NXPH3 SLC4A10 PPDPFL BEGAIN GNG13 HPCA FAM181B PIK3R3 CRB2 RAP1GAP OTUD7A GLT1D1 AIRE MSI1 FOXL2 IP6K3 SLC1A2 TESC SH3GL3 VSX1 HAPLN2 CDHR3 SLC22A14 SEMA6C ZDHHC22 TMEM132E PPP1R1B HGFAC SRRM4 PRUNE2 GDAP1L1 TLE2 SCN2A RGS6 LRRC75B NPFFR1 AQP4 OLIG1 JPH4 SMIM18 DPYSL5 PCDH15 RTP5 LRRC4B TMEFF2 MAG SNX32 SALL1 TRPC3 PNMA8B BEX2 NRIP3 NKX2-2 BRSK2 CFAP74 ATCAY TMEM191C RLBP1 BCAS1 VSNL1 GRIK4 PLEKHB1 SLC22A31 KHDC3L BRINP3 HRH3 PAGE2B PLGLB1 ZNF497 MIB2 KCP CDK5R1 BARHL2 OTX2 TIGD3 NCAN PCSK1N RASAL1 KISS1R DLEU7 TMCC2 CDH10 SLC12A5 NPIPA7 FAM229A ATP6V1G2 ALDOC AFF2 DPF3 CBFA2T3 KCNIP2 SMIM10L2B PNMA3 PTGDS FAM186A FBXL16 YPEL4 RTN1 MMP17 TCEAL6 FAM153A NOXA1 GPM6B PADI2 RND2 PGF CBLN3 PPP2R2B FBXO41 CHRNA3 NXPH4 BTBD18 TIAM1 CFAP99 PABPN1L GPRIN1 GATA5 MINAR1 IQSEC3 DMBX1 DRAXIN AKAIN1 NCDN RAB6B NEUROD2 PPM1H PRSS27 RTBDN P2RX6 KCNE5 SEC14L5 LDB3 DLGAP3 PGBD5 CLCNKA TCEAL2 SLC6A5 PCP2 MYOM2 TPTE2 NPIPA8 CRB1 ERLN TCERG1L MOG TMEM178A STMN3 UNC80 LASP1NB KLC1 FABP7 TBX2 MYRF APBB1 DRICH1 PAGR1 ASPDH ATOH7 ADAMTS16 ASCL1 EN2 HILPDA CPE ABCC8 GABBR2 CRTC1 ACSBG2 CADM3 CTNNA2 LRRTM3 FBLL1 KCNJ3 ACSBG1 EEF1A2 ADGRB2 SCN2B FGF3 IL17RB PAX6 SGCA SLC17A7 CNKSR2 COL9A2 MPP2 SRRM3 EFCAB12 PRCD VWA1 STMN4 DCLK2 CHRD ENHO OBSL1 PAXX KIF1A CATSPER2 KCNJ11 LGI1 LINGO3 GGT7 TUBB8 DDX25 LIX1 PLA2G4B UGT8 STK32A OPALIN CADM2 SPTBN4 RBM11 GPR62 TRIM9 AQP6 LDHD KCNJ14 MLIP INHA SLC16A8 SHANK1 ZNF534 DSCAML1 TPPP SLC25A41 TMEM74 MAGIX RBFOX3 RALGPS1 GPR37L1 CFC1 ASTN2 ACHE UBE2QL1 CELF4 ELOVL2 KNDC1 B3GAT1 CHGB KCNJ10 RYR2 RNF112 PIPOX GABRD NACAD SMPD3 SLC35F4 FAM107A ART3 LMTK1 C3orf18 SYNGR3 NPIPB12 B4GALNT1 RSPH9 LMAN1L PRRT4 GLS2 HMX1 WFDC10B PRKCB SPHKAP ODAD3 COLGALT2 TNR RFX4 ATP8A2 DUOX2 KIFC2 PDZD7 SYNDIG1L ELAVL3 PKIB SNAP25 PMP2 KCNC1 FCN3 EPO CCDC183 CHADL NPIPB6 CACNA1G OLIG2 MAP6D1 PPP1R17 PDIA2 TMEM72 SLC38A11 DRC5 CASKIN1 AGBL2 TMEM278 TFAP2E NDRG2 SYNPR SPEG SLC35F1 AMN RIMS3 RIC3 OPRM1 PCYT1B IZUMO4 KCNJ9 MARCHF4 NPIPA3 RERGL DNAI7 TRIM72 WDR93 MTURN CCDC88B ZSCAN1 KLHDC9 ATP2B3 PATJ NTN5 UPB1 GADL1 MRO SLC13A3 SYT7 CRYAA TMEM229A CACNG7 TBC1D3D EYA2 GRID2 MDGA1 MAMDC4 SIX6 NRSN1 OGDHL RIT2 UNC13A FAM131B ARHGAP33 SLC29A4 NPDC1 GNG8 INPP5J CHRNB2 NOL4 CPLX1 TF CEND1 CNTNAP4 CASQ1 PPP4R4 TMEM130 COL13A1 ZFYVE28 PTPRN GRIA2 ASIC2 L1CAM SLC8A2 ASIC4 CAMK2B SULT4A1 FRMPD3 ZFR2 ROGDI RPRML TUBB2A NIM1K NPIPA5 DNAI1 DLGAP1 SHF GPSM1 SNPH TRO STAC2 FAM86B2 PRAM1 ASIC3 PRKCG TRIM7 PRR36 NR2E1 UPK3BL2 CNIH2 SPRN TTC9B HIGD1B KCNJ16 MAPK8IP1 OMG KCNMA1 STKLD1 C9orf50 SLC25A34 PURG JPH3 CPNE9 RGCC SKOR1 LCN8 PPIP5K1 TTYH1 ST8SIA3 NRG2 DGKB IFITM10 OR2H2 NSG2 SCGN HRC SLC30A2 MAPRE3 COL2A1 ADAMTS20 DGKI PARD6A RALYL PRLHR CTNND2 GRIK1 MYO15A NKAIN4 CYP2D6 RPH3AL SPMIP1 DUSP26 UCN TCAP CNR1 TNNI2 NOS1AP SERP2 KCNK9 NEUROD1 KCNK10 RYR1 INSYN1 PLCH1 KIF5C FRRS1L PITPNM3 MYO16 ZCCHC12 CARNS1 DMRTC1B KCNA2 IGSF21 RHBG CDK18 MGAT5B SORCS3 NRXN1 TMEM190 LKAAEAR1 INA VWA5B2 TRIM17 CES4A KCNJ12 PCDH8 ADORA1 HHATL LHX1 LINGO4 SOX8 KCNA1 CA11 DRD4 TRH RIMKLA FAM221B ADAM22 GALNT12 CAMK2A SLC7A11 RHBDL1 ABCG4 BRSK1 SLC4A8 ZBTB8B RGS7 NUTM2E DIRAS1 FTCD ADCY1 SIDT1 ASIC1 GUCA1B CADM4 DNM1 DUXB FBXW10 CABP7 VWA3A LRFN1 WSCD2 ACBD7 MYH7 CYP2E1 WDR97 CAPN9 GFAP SAXO4 PCSK9 PPFIA3 TMEM178B USP2 FAM181A SALL2 ZNF395 RAB26 LGI4 SHISA7 ATP1A2 AIFM3 PLPPR1 PIRT GPRASP1 GALNT9 SORL1 ROM1 TRIM3 CKMT1B TPRN STRC TAGLN3 FGF9 GABRB2 C1QTNF12 GPR83 ATP2B2 MAPT SLC5A11 RSPH1 ATP1A3 CAMK4 INSM1 NPIPA9 SPACA6 SYN2 DTX3 ADCY5 RUNDC3A DIRAS2 GRIN1 NPTX1 AMY2A SBK1 MAP7D2 FRMPD2 TBC1D3E EGR4 KLHDC8A SLC5A5 CADPS RAB9B ARNT2 NPIPB15 ITGA7 RGS8 CNTFR COL9A1 LRTM2 FGF14 RHBDL3 SEPTIN12 AKR7A3 ZNF382 NCS1 PACSIN1 PLP1 LBX1 FBXO2 RHOXF1 IGSF11 BCAN CCDC187 FAM171A2 FAXC SYT4 DBP FUT9 MLC1 FBXO16 SH2D6 RASGRF1 CDH7 APBB3 RNF208 CBX7 BDH1 SCD5 FOXH1 MAL CDH15 SLC26A8 ZMYND10 CCDC177 WNK2 RAB15 DISP3 ADGRB1 TUBB2B RBFOX1 CMTM5 AMER2 SYNE4 CNTN6 MAMSTR ZIC4 MT3 ADRA2C SRPK3 MTCP1 IL17D SOX1 SYT3 REEP2 PLEKHH1 VSTM2B MAPK4 MUC6 IGLON5 FNDC5 PKD1 BSN LCN12 SCRG1 SLC22A17 PLXNB3 KCNB1 KRABD3 MAST1 MCF2L CELF5 GRM3 SGK2 GRIK2 AMER3 TIMP4 ADCYAP1R1 KIAA0513 IGSF9B KCNQ2 MBP PLEKHA6 PSRC1 RYR3 GABRA1 ENTPD2 ATP4A MPP3 CBARP SYT11 RPH3A ARHGDIG SOX2 PPFIA4 NTRK3 DNAAF1 NMB STX1A PSD PLEKHD1 RABL2A CPLX2 MAB21L1 ZNF334 NRG4 RAB11FIP4 NPIPA2 SYNGR1 ANKS1B SLC32A1 AMZ1 TYRO3 NRIP2 TAS2R4 CFAP91 PHYHIP ADCY10 PEX5L DDIT4L KIRREL3 SLC39A12 SVOP ZNF653 SHD SNCB CARMIL3 MATCAP1 SLC25A4 DENND6B BRINP2 SPOCK2 ABCB9 NPIPB11 TNFRSF25 PAK5 KCTD2 PRODH GARNL3 AJM1 CRYM FAAH SCRT1 STXBP5L SAMD14 CDC42EP4 CELF3 GNB3 KCNH3 NAPB MOBP VEGFA XKR7 FAM131C TRIM67 SYN1 FMN2 F8 PTCHD1 GABBR1 SLC6A13 PLK5 SSTR2 TMEM151B SPMIP6 TMEM240 APOE NKX6-2 HPCAL4 CKMT1A CFAP53 CCNP FGF17 POU3F2 C1QTNF4 PSD3 TDRD6 SEPTIN4 DRP2 GPR158 SLC6A1 CATSPERG SCRT2 CA14 BRICD5 GAL3ST3 KRTAP5-10 SYT1 SEZ6 ANKS3 PHKG1 SEZ6L BEST4 SLC6A8 CALN1 MAPK8IP2 RGS20 RAB3A TMEM229B FRZB ZIC1 CPNE6 RAB41 TMEM198 ARHGEF10L KCNQ4 NEU4 PRMT8 PIGZ CLVS2 QDPR SLC25A18 DPP6 SFTPC SPDYE2B HEPACAM TMEM121B HTR5A PAQR9 ZDHHC11 TOGARAM2 NOL3 FA2H LIN7B SRGAP3 TRPM3 TCEAL5 MROH7 P2RX3 ECE2 POU3F3 ASPA PLGLB2 SLC30A10 AP3B2 NOX5 CKB CNTN2 OR2A1 RNF224 ACSL6 CABP1 LHX5 PYGM ICA1L CDH20 BEST3 CNDP1 SYT12 TMEM151A ASPHD1 STXBP1 P4HTM TMEM145 WFDC1 ANK1 TRANK1 RAB37 CECR2 TEF MKRN2OS MGAT3 ATP1B2 TMEM59L PAQR6 CACNA1I CTXND1 ABAT ZDHHC11B PHACTR3 GRIA1 SLC4A3 SLC34A3 TRPC5 CACNG2 HECW1 CALB2 DYNLRB2 DOC2A GGT1 NTNG2 CATSPERQ YJEFN3 NTSR2 SFXN5 ERAS KIAA0319 COL20A1 KCNT1 TUBB4A CCKBR NLGN3 CDKL2 PRRT2 TUBA8 MYL3 DTNA CLEC2L GOLT1A BARHL1 SLC6A12 SLC12A1 C14orf132 PRR35 CAMK2N2 CEL HINT2 MTUS2 ARVCF LTK PPP1R3F MAP2 PTK2B SCNN1D SLC6A7 SPINK8 HMGCLL1 ARHGEF25 MYT1 NTM DNASE1L2 ARHGEF33 AKAP6 COXFA4L2 SMOX GZMM INHBC GRIA3 MBLAC1 CRTAM SEPTIN3 ACTN2 CKMT2 NRXN2 SYT2 ENO2 GOLGA8G FGF20 MEGF11 PALM3 CHD5 APC2 SPTB LZTS3 CFAP46 PCBP4 ACAP3 DISP2 THPO KIF25 IL11RA MORN1 TMEM63C SYP GNG3 HCN2 CACNA1A RAB33A TRIM73 GOLGA7B IGSF8 EIF4E1B GRM1 IGFALS CCDC136 FCHO1 MYBPHL UNCX DGCR6 B4GALNT4 SRCIN1 PDXP DAO SNORC ZNF540 MISP3 SLC14A1 CELSR3 CTNNA3 PTH1R PCP4 PTN FAM241B SLCO1A2 FLT3 C19orf18 ADAM11 JPH1 NPIPA1 ZNF385C SPIRE2 SPX STX1B AGAP2 DLG4 FAM184A GRIN2A PDE8B TRIM74 GABRA2 PRX NEURL1 LMTK3 APLP1 CLDND2 AGT POU6F2 CIMAP3 ABCA2 KCNK1 PLD5 TBC1D3L BEST1 SPEF1 SOWAHA GSC PDZK1 CLEC18B SLC9A5 CA10 SPTBN5 TERB1 WFIKKN1 MAP3K12 ECT2L FAIM2 SLC7A14 LMOD2 LMO3 ARHGAP44 NMNAT2 GRIP2 SCG5 SLC15A2 DIO1 ACTL6B CACNG4 LIN7A PSD2 TSNAXIP1 LHFPL4 DNLZ NPAS4 SYNDIG1 SNX22 FAM240C WFIKKN2 KCNAB3 ASTN1 CDH18 SCUBE2 CHST8 TNNT3 PVALEF NEFL SCN1B PNMA6A RGS11 ERMN GABRA6 ELAVL4 SHISA8 FGF1 KCNC3 TRDN KASH5 GPR162 PANO1 DMRTC1 MTCL1 LONRF2 CSDC2 ZBTB18 SORCS2 SRMS PANX2 KCNK12 HAP1 PEBP4 GAP43 SDR42E2 CSPG5 ILDR2 GABRG2 CDH23 RASGEF1C SLC24A4 PDZD4 C13orf46 TMEM266 SLC24A2 AMY2B KHDC1 GPER1 PHYHIPL PNCK NEXMIF SH3GL2 GRM4 C1QL2 KIF5A GNMT CRIP3 GRAMD1B VIPR1 PIANP HSD17B6 GRIN2C DNAH11 ZNF385B S100B TLCD3B FBXO44 PRSS55 GPT MLXIPL TRAPPC5 PICK1 BTBD17 SEMA3B CBLN1 CA9 SPTBN2 EPS8L2 TMC2 ST18 PCP4L1 BEX5 ARL6IP4 PVALB PRKCZ CACNB1 TSPOAP1 ATP6V0E2 ITPKA PRRT1 MAP3K9 GPR179 GPR61 SMIM45 ST8SIA5 NYAP1 LGI3 RGN ASPNAT ADAP1 CES3 MYT1L SLC1A3 TLX3 POLN GABRG1 SLC25A27 FAM47E ANKRD65 HCN3 HSF4 TBC1D3H TTBK1 NKAIN1 DOK7 ALDH1L1 ANKRD24 MRLN
Column: supp_gad.348220.120_Supplemental_Table_2.xlsx-Defining_Gene_Sets-HAB_Specific
Caption: Supplemental Material

Genes (52): GPR183 PMEL CTSK NKG7 C1QTNF5 CD177 CEMIP PRRX1 F10 PPP1R2B SPINK7 GRAPL HLA-DQB1 H2AC12 KRT85 TAF1L KRT71 IGLL1 SLC22A16 TCHH GZMA TAX1BP3 FBLN1 MRPS24 KRT27 KRT72 HNRNPCL1 TMEM213 H2BC12L SLC47A2 RAB6C GABRP MMP2 ZG16B GPNMB SEMA3C FCER1A LGMN TUBA4B CYP19A1 KRT74 IFNG DAPL1 CORIN MMP11 KRT9 MMP27 XPNPEP2 EPYC COL6A5 CA6 CCN5
Column: supp_gad.348220.120_Supplemental_Table_2.xlsx-Defining_Gene_Sets-KS_Specific
Caption: Supplemental Material

Paper: PMC8015722
